Source: Rummagene, which extracts columns of genes from supplementary tables. Genes are given as human symbols even where the study used another organism, and not in the table's order.

Genes (91): A2M, ACLY, ACTB, ACTN1, ACTN4, ADAM10, AHCY, ALB, ALDOA, ANXA1, ANXA11, ANXA2, ANXA5, ANXA6, ANXA7, ATP1A1, C3, CAP1, CCT2, CCT3, CCT4, CCT6A, CCT8, CD63, CD81, CD9, CFL1, CLIC1, CLTC, EEF1G, EEF2, EHD1, EIF4A1, ENO1, EZR, FASN, FLNA, FLOT1, FLOT2, FN1, GAPDH, GDI2, GNAI2, GNB1, GNB2, GPI, GSN, HLA-A, HSP90AA1, HSP90AB1, HSPA5, HSPA8, IQGAP1, ITGB1, KPNB1, LDHA, LDHB, LGALS3BP, MFGE8, MSN, MYH9, PDCD6IP, PFN1, PGAM1, PGK1, PKM, PPIA, PRDX1, PRDX2, RAB10, RAB5C, RAB7A, RAN, RAP1B, RHOA, SDCBP, SLC3A2, TCP1, TFRC, TLN1, TPI1, TSG101, TUBB4B, UBA1, VCL, VCP, YWHAB, YWHAE, YWHAG, YWHAQ, YWHAZ
Column: ACEL-24-e70123-s001.pdf-2-Unnamed_1

Genes (40): ADA, ARTN, CCL20, CCL23, CCL25, CCL28, CCL3, CCL8, CD274, CD40, CD5, CSF1, CX3CL1, CXCL10, CXCL5, CXCL6, DNER, FGF19, HGF, IFNG, IL10, IL12B, IL13, IL33, IL4, IL5, LIF, LTA, MMP10, NGF, NRTN, NTF3, S100A12, SIRT2, STAMBP, SULT1A1, TNF, TNFRSF9, TNFSF11, TNFSF12
Column: ACEL-24-e70123-s001.pdf-3-Unnamed_2; ACEL-24-e70123-s001.pdf-4-Unnamed_2

Genes (25): CSF1, CSF2, CSF2RB, CST4, CTNNB1, CTSB, CXCL1, CXCL10, CXCL12, CXCL16, CXCL2, CXCL3, CXCL8, CXCR2, DKK1, EDN1, EGF, EGFR, EREG, ESM1, ETS2, FAS, FGF1, FGF2, FGF7
Column: ACEL-24-e70123-s001.pdf-5-Unnamed_0; ACEL-24-e70123-s001.pdf-6-Unnamed_0

Genes (25): GDF15, GEM, GMFG, HGF, HMGB1, ICAM1, ICAM3, IGF1, IGFBP1, IGFBP2, IGFBP3, IGFBP4, IGFBP5, IGFBP6, IGFBP7, IL10, IL13, IL15, IL18, IL1A, IL1B, IL2, IL32, IL6, IL6ST
Column: ACEL-24-e70123-s001.pdf-5-Unnamed_1; ACEL-24-e70123-s001.pdf-6-Unnamed_1

Genes (25): IL7, INHA, IQGAP2, ITGA2, ITPKA, JUN, KITLG, LCP1, MIF, MMP1, MMP10, MMP12, MMP13, MMP14, MMP2, MMP3, MMP9, NAP1L4, NRG1, PAPPA, PECAM1, PGF, PIGF, PLAT, PLAU
Column: ACEL-24-e70123-s001.pdf-5-Unnamed_2; ACEL-24-e70123-s001.pdf-6-Unnamed_2

Genes (25): PLAUR, PTBP1, PTGER2, PTGES, RPS6KA5, SCAMP4, SELPLG, SEMA3F, SERPINB4, SERPINE1, SERPINE2, SPP1, SPX, TIMP2, TNF, TNFRSF10C, TNFRSF11B, TNFRSF1A, TNFRSF1B, TUBGCP2, VEGFA, VEGFC, VGF, WNT16, WNT2
Column: ACEL-24-e70123-s001.pdf-5-Unnamed_3; ACEL-24-e70123-s001.pdf-6-Unnamed_3

Genes (25): ADAMTS13, ALCAM, BGN, CCL11, CCL17, CCL18, CCL22, CLEC11A, COTL1, CST3, CTSD, CTSZ, FN1, GSN, GSTP1, HSPA1A, HSPA8, IFNG, IL17A, IL1R1, IL9, INHBA, LAMB1, MMP7, MOK
Column: ACEL-24-e70123-s001.pdf-5-Unnamed_4; ACEL-24-e70123-s001.pdf-6-Unnamed_4

Genes (13): MPO, PARK7, PGK1, POSTN, RB1, SERPINB2, SERPING1, SOST, STC1, TGFB1, TIMP1, TP53, YWHAQ
Column: ACEL-24-e70123-s001.pdf-5-Unnamed_5; ACEL-24-e70123-s001.pdf-6-Unnamed_5

Paper: PMC12341815
